Paper: PMC12311796
Gene lists read by software from the paper's tables and supplementary files (Rummagene). Names were converted to human gene symbols, whatever the organism studied; row order is not kept.

Column: gkaf726_supplemental_file.pdf-16-gene
Genes (22): BBC3, CRTC1, DOT1L, ELL, ERCC1, ERCC2, IFI6, MAST3, MKNK2, NR1D1, PLK3, PSMD3, PVR, RAPGEFL1, RPLP0, RPS18, SAE1, SLC6A9, STX12, TOE1, UROD, WASF2
